Source: Rummagene, which extracts columns of genes from supplementary tables. Genes are given as human symbols even where the study used another organism, and not in the table's order.

Genes (907): ABCA7 ABCB9 ABHD12B ACP2 ACTR1B ACTR5 ACYP1 ADAM10 ADAM17 ADCK5 ADCY8 AGAP5 AGFG2 AIG1 AKTIP ALDH6A1 ALG12 ALMS1 AMFR ANKRD16 ANKRD23 ANKRD36 ANKRD42 ANKRD44 ANKS1B ANO6 ANXA5 AP1M1 AP3S2 AP4M1 AP5B1 APC2 APH1B APOBR APOC2 APP AREL1 ARFGEF3 ARHGAP1 ARHGAP30 ARHGAP44 ARID5B ARL3 ARMH1 ARRDC2 AS3MT ASH2L ASPHD1 ASXL3 ATAD3A ATG13 ATG14 ATG16L1 ATP10B ATP10D ATP5F1B ATP6V0A2 ATXN2L AXIN1 B9D1 BAG4 BBIP1 BBX BCL11B BCL7C BCL9L BCLAF1 BDNF BECN1 BIN1 BIN3 BLNK BMP1 BMPR2 BOLA2 BRCA1 BRI3BP BRPF3 BTBD1 C19orf25 C1QTNF4 C6orf89 CA11 CA8 CABCOCO1 CACNA1B CACNA1C CACNA1I CACNB2 CALN1 CAMK2D CAMLG CARF CASP2 CASS4 CATSPER2 CC2D2A CCAR2 CCDC134 CCDC158 CCDC24 CCDC43 CCDC6 CCDC62 CCDC92 CCNK CD14 CD2AP CD2BP2 CD33 CD38 CD47 CD55 CDC123 CDC27 CDIPT CDK10 CDK2AP1 CEBPZ CEBPZOS CELF1 CFAP74 CHGA CHMP1A CHRNE CHST12 CIAO1 CIAO2A CIRBP CKAP5 CLASP2 CLCN3 CLEC11A CLEC19A CLN3 CLP1 CLU CNIH2 CNKSR1 CNNM4 CNOT1 CNOT12 CNOT7 CNTN4 CNTNAP1 COA8 COL20A1 COPA COPE CORO1A CPLX1 CPSF7 CR1 CRCP CRELD2 CRLS1 CRTC1 CSMD1 CSRNP3 CSTPP1 CTF1 CTNNA2 CTNND1 CTSH CUL3 CUL9 CYP27C1 CYP2D6 CYP7B1 CYTH1 DAGLA DCC DCLK3 DDHD2 DEDD DEF8 DEMA1 DENR DESI1 DGKQ DHX37 DLEU7 DLG2 DLGAP5 DMTN DNAH10 DNAJA4 DNAJC18 DNPH1 DOC2A DOCK2 DPYD DRC4 DYRK1A DYRK3 EFEMP2 EFNA5 EGFR EIF1 EIF2AK4 EIF2B2 EIF3C EIF3D EIF3G ELK4 ELL ELOVL7 ELP3 EMC8 ENTPD5 EP400 EPDR1 EPHX1 EPHX2 EPM2AIP1 EPN2 EPOR ERBB2 ERBB4 ERCC8 ERGIC1 ERV3-1 ESR1 EXD3 EXOC4 EXOC7 EZH1 FADS2 FAM114A2 FAM117B FAM151B FAM47E FANCA FBRS FBXL20 FBXO2 FBXW11 FCER1G FCF1 FCHSD1 FERMT2 FES FGF11 FGF20 FGFR1 FGFRL1 FKBP10 FLRT1 FLVCR2 FNBP4 FOS FOXP1 FRMD5 FTCDNL1 FTL FURIN FUS FUT9 FYN G2E3 G6PC3 GALNS GALNT10 GATAD2A GCAT GCH1 GDF15 GDI2 GFAP GFPT1 GFPT2 GIGYF2 GIN1 GJD2 GLB1L2 GLCCI1 GLOD4 GLYATL2 GMEB1 GMPR GNE GNG2 GNL3 GOLGA4 GOLGA6L4 GOLGA6L9 GPATCH8 GPBP1 GPM6A GPNMB GPR141 GPR65 GPRC5B GRB2 GRN GSDMB GSTK1 GYS1 HAPLN4 HAT1 HCFC2 HDAC2 HDAC3 HDAC5 HERC1 HIBADH HIP1R HIPK2 HR HS3ST5 HSD17B1 HSPD1 HYCC1 HYKK IAH1 ICA1L IFT52 IFT57 IFT80 IGSF10 IGSF3 IGSF9B IK IKBIP IL34 IL36R IL7 IMPG2 INAVA INO80E INPP5D INTS12 INTS2 IQANK1 IQCE IQCK IRF3 ISYNA1 ITGA2B ITGA8 ITGB1BP1 ITPK1 ITPKB ITPRIPL1 JAK3 JAZF1 JPT1 JRK KANSL3 KAT5 KAT8 KCNB1 KCNG2 KCNIP3 KCNJ3 KCNK4 KCNQ5 KCTD13 KIAA2013 KIF21B KIF5A KLF12 KLHDC9 KLHL21 KLHL26 KLHL7 KMT2E KMT5A KMT5C KNOP1 KNTC1 KPNB1 KRABD5 KTN1 KXD1 L2HGDH LAMTOR4 LAT LCMT2 LCORL LETM2 LIG1 LILRB2 LIN9 LLGL1 LMAN1 LMAN2L LMF2 LPXN LRP4 LRRC14 LRRC24 LRRC25 LRRC37A LRRC37A2 LRRC43 LRRN3 LSM1 LSM14B LSM7 LTBP3 LUZP2 LYSET LZTR1 MADD MAEA MAIP1 MAL MALSU1 MAP1S MAP4K4 MAPK1IP1L MAPK3 MAPRE2 MAST3 MAU2 MBD3 MBLAC2 MBOAT7 MCCC1 MCHR1 MDK MED10 MED12L MED13 MED19 METAP2 MEX3C MFAP3 MFAP3L MGAT1 MICALL2 MICU3 MIEF2 MINDY2 MIPOL1 MLH1 MLX MLXIP MOB3B MOBP MOV10L1 MPHOSPH9 MPP2 MRE11 MROH1 MRPL11 MRPS23 MRPS5 MRPS7 MS4A4E MSL1 MTCH2 MTHFS MTRF1L MTRFR MVB12A MVD MYBBP1A MYO15A MYO1C MYRF MYT1L NAGA NAV1 NBEAL1 NCAPD3 NCK2 NDFIP2 NDRG4 NDUFA13 NDUFA2 NDUFA6 NDUFAF7 NDUFB3 NDUFS2 NDUFS3 NEGR1 NEK4 NELFA NENF NFATC2IP NGEF NHSL1 NIN NKAIN4 NMD3 NME8 NMI NMT2 NOL12 NOL9 NOSIP NPM3 NR1H2 NSF NT5C2 NT5DC2 NT5DC3 NTM NUP160 NUP42 NYAP2 OARD1 OCEL1 OGFOD2 OSBPL2 OSBPL3 OSBPL7 P2RY12 P2RY14 PACS1 PAIP2 PAM PARK7 PARP10 PBRM1 PBX1 PBX4 PC PCCB PCDH7 PCDHA10 PCDHB5 PCDHGA6 PCDHGC3 PCGF3 PCGF5 PDCD4 PDE6D PDE8A PDIA3 PDLIM2 PEX13 PEX19 PEX7 PGAM5 PGAP3 PGBD5 PGPEP1 PGS1 PHACTR2 PHF21A PHF5A PHLDB3 PICALM PIGT PIK3R2 PILRA PITPNM2 PLAAT3 PLCH2 PLCL1 PLEKHA1 PLEKHA2 PLEKHH3 PLEKHO1 PLPP5 PLPPR2 PLXNA4 PLXNB2 PODXL POFUT4 POLR2A POLR2G PPARGC1A PPCS PPIF PPIL1 PPIP5K2 PPM1E PPM1M PPP1R13B PPP1R15A PPP1R16B PPP2CA PPP2R3A PPP3CC PPP6R2 PRKCZ PRKD3 PRLR PRMT1 PRSS3 PSMC3 PSMD6 PTK2B PTK7 PTMA PTN PTOV1 PTPMT1 PTPRF PTPRJ PTPRT PTPRU PYGL QPCT QPRT R3HDM2 R3HDM4 RAB11FIP3 RAB21 RAB29 RAB5B RAB8B RABEP1 RABEP2 RAD51B RAE1 RANBP3 RANGRF RASA1 RASA3 RASGEF1C RBCK1 RBM26 RBM47 RBMS3 RBX1 RCBTB1 RCC1 RCOR2 RERE RETREG3 RFT1 RFTN2 RGS6 RHOH RIMS1 RIN3 RIPOR3 RITA1 RMDN3 RNASEH2C RNF38 RNF40 RNFT1 RNPS1 RO60 RORA RPA1 RPL23 RPL27 RPL8 RPRD2 RPRML RPS17 RPS6KL1 RPS9 RTN4RL1 RUNDC1 RUNX3 RUSC2 SAP30L SAR1B SAXO4 SBNO1 SCAF1 SCARA3 SCFD1 SCIMP SCRIB SEC22B SENP7 SEPHS2 SERHL2 SERPINF1 SERPINF2 SESN2 SETD6 SETDB2 SEZ6L2 SF1 SF3B1 SFR1 SGF29 SH2B1 SH3GL2 SH3GL3 SH3RF1 SHARPIN SHISA7 SHISA8 SHMT2 SIGLEC11 SKI SKIC8 SLC13A3 SLC24A4 SLC25A17 SLC25A21 SLC25A38 SLC2A4RG SLC33A2 SLC39A13 SLC45A1 SLC4A10 SLC4A7 SLC6A16 SLCO4C1 SMG6 SMIM45 SNAP91 SNORC SNRPD2 SNX19 SOCS4 SORBS3 SORCS3 SORL1 SPARCL1 SPATA2 SPATA2L SPATA33 SPATS2L SPCS1 SPG11 SPI1 SPIRE2 SPNS3 SPPL2A SPTBN2 SPTSSB SRA1 SREBF2 SRF SRPK1 SRPK2 SRR SRRT SSBP4 ST3GAL3 STAG3 STAMBP STARD3 STAT3 STK39 STMN2 STMN3 STRC STX1B STX4 SUCNR1 SULT1A1 SULT1A2 SYNPR SYS1 SYT12 SYT17 TAOK2 TBC1D30 TBC1D5 TBC1D9B TBK1 TBKBP1 TBL3 TBX6 TCAP TCEA2 TDRD7 TECPR2 TEF THOC7 THSD7A TIMMDC1 TIPE1 TIPE3 TLR9 TM7SF2 TMA16 TMED2 TMED3 TMEM120B TMEM131 TMEM135 TMEM219 TMEM259 TMEM62 TMX1 TNFAIP2 TNFRSF13C TNFRSF14 TNIP1 TNPO2 TNPO3 TOMM40 TOX TOX3 TP53 TP53BP1 TPCN1 TPGS1 TPRKB TPST1 TRABD TRANK1 TRAPPC1 TRAPPC14 TRAPPC3 TREM1 TRIM14 TRIM35 TRIM9 TRPM4 TRPM7 TRPT1 TRRAP TSEN34 TSPAN14 TSR1 TSR3 TTLL1 TUBG2 TUBGCP4 TUBGCP6 TUFM TXNDC15 TXNL1 TYW5 UBAP1 UBE2B UBE2R2 UBR2 UFC1 UFM1 UNC13A UNC50 USP21 USP6NL VAMP4 VANGL2 VASP VAT1 VEGFB VPS13D VPS37B VPS37C VPS45 VPS51 VPS9D1 WBP1L WBP2 WBP2NL WDHD1 WDR12 WDR73 WDR76 WDR81 WWOX XPNPEP3 XPO7 XPOT YIPF2 YJEFN3 YLPM1 YPEL1 YPEL3 YPEL4 YY1 ZBED4 ZBTB4 ZBTB48 ZC2HC1A ZC3H3 ZCCHC8 ZDHHC5 ZFC3H1 ZFTRAF1 ZFYVE21 ZKSCAN1 ZMAT2 ZNF112 ZNF138 ZNF180 ZNF202 ZNF232 ZNF234 ZNF235 ZNF273 ZNF276 ZNF281 ZNF285 ZNF34 ZNF385C ZNF394 ZNF425 ZNF45 ZNF506 ZNF557 ZNF561 ZNF652 ZNF653 ZNF664 ZNF668 ZNF688 ZNF7 ZNF737 ZNF785 ZNF823 ZNHIT2 ZSCAN2 ZSCAN21 ZSCAN29 ZSWIM6 ZYX ZZEF1
Column: media-2.xlsx-Table10_MR-Unnamed_7

Genes (808): ABAT ABCA7 ABCB9 ABCG8 ABHD12B ACAN ACO2 ACOT8 ACP2 ACTR1B ACTR5 ACYP1 ADAM17 ADARB1 AFMID AGAP5 AGFG2 AHSA1 AK4 ALG12 ALK ALKBH7 ALPK3 ANKRD16 ANKRD23 ANKRD36 ANKRD42 ANKRD44 ANKRD52 ANKS1B ANTXR1 AP1M1 AP3B2 AP4M1 APH1B APOBR APOC2 APOL2 APP ARAP3 AREL1 ARHGAP1 ARHGDIG ARHGEF11 ARL13B ARL3 ARL6IP1 ARMH1 ARRDC2 ARV1 ASGR1 ASPHD1 ASXL3 ATG13 ATG16L1 ATG2A ATL3 ATP10D ATP6V0A1 ATP7B ATXN7L3 AXIN1 B3GNT7 B4GALNT3 B9D1 BAG4 BAHD1 BANP BBS7 BBX BCL11B BCL2L11 BCL7C BCL9L BDNF BIN1 BIN3 BIRC7 BLNK BRAF BRCA1 BTBD1 C15orf40 C1QTNF4 C6orf89 CA11 CA8 CACNA1B CACNA1I CACNB2 CAMK2G CAMLG CAPS CARF CASP2 CASS4 CATSPER2 CCAR2 CCDC3 CCDC32 CCDC6 CCDC62 CCDC7 CCDC92 CD14 CD2AP CD33 CD38 CD40 CD47 CDC123 CDC27 CDK2AP1 CEBPZ CEBPZOS CELF1 CHD3 CHRNB1 CHRNE CHST12 CHST3 CLASP2 CLCN3 CLIP4 CLN3 CLP1 CLPTM1 CLRN1 CLSTN2 CLU CNIH2 CNOT1 CNOT7 CNPY3 CNPY4 CNTN1 CNTN4 CNTNAP1 COA8 COPA COPE COPS7A CORO1A COTL1 CPLX1 CR1 CRCP CRELD2 CRTC1 CSMD1 CSRNP3 CTDNEP1 CTNNA1 CTNND1 CTSH CUEDC1 CUL1 CUL3 CUL9 CYP27C1 CYP7B1 CYTH1 DCC DCHS1 DDHD2 DDX55 DECR2 DEGS1 DEMA1 DGKI DGKQ DGKZ DHRS11 DHX8 DLGAP2 DLGAP5 DLST DNAH10 DNAJA4 DNAJB1 DNAJB12 DNAJC21 DNAJC7 DNPH1 DOC2A DOCK2 DPYD DPYSL2 DRC4 DRG1 DUSP3 DUSP8 DYNLL2 DYRK1A DYRK3 EFL1 EGFR EIF2AK4 EIF2B2 EIF3C EIF3D EIF4E1B ELL ELOVL7 EMID1 EML3 EP400 EPDR1 EPHA1 EPN2 ERBB2 ERBB4 ERGIC1 ERV3-1 ETAA1 ETV6 EXOC4 EXOC7 EXOSC3 EZH1 EZH2 FAHD2A FAM111A FAM114A2 FAM117B FAM174C FAM193B FAM227B FAM53C FANCA FBRS FCF1 FDX1 FERMT2 FES FGF20 FGFRL1 FILIP1L FOSL1 FOXP1 FSIP1 FTCDNL1 FTL FURIN FUT9 FYN G2E3 GAB2 GAK GALNT10 GALNT3 GANC GATAD2A GDPD3 GDPGP1 GFAP GGNBP2 GIGYF2 GIN1 GIPC3 GK5 GLCCI1 GLMN GLOD4 GMEB1 GNE GNG2 GNL3 GOLGA6L9 GPATCH11 GPM6A GPNMB GPR141 GPR146 GPR65 GPRC5B GRAPL GRB2 GRN GSDMB GSDMD GSTK1 GSTO1 HAP1 HDAC3 HIF3A HIP1R HOMER2 HS3ST5 HSD17B1 HSF1 HSPD1 HTR7 HYCC1 IAH1 ICA1L IDUA IFT43 IFT52 IFT80 IGLON5 IK IKBKE IL34 ILK IMPG2 INAVA INO80 INO80E INPP5D INTS2 INTS4 INTS7 IPO11 IQCK IRF3 IST1 ISYNA1 ITGA8 ITGAD ITGAM ITGAX ITGB1BP1 ITPKB ITPRIPL1 JAK3 JAZF1 JMJD6 JMJD7 KANSL1 KAT5 KAT8 KCNB1 KCNG2 KCNIP3 KCNK2 KCNK4 KCNQ5 KCNS1 KCTD13 KCTD2 KDM1A KDM4B KIAA0319L KIAA2013 KIF21B KIF3A KIF5A KIFC2 KIRREL3 KLHDC9 KLHL12 KLHL7 KMT2E KMT5A KNOP1 KPNB1 LAMTOR4 LAT LCMT2 LCORL LETM2 LILRB2 LLGL1 LMAN1 LMAN2L LMF2 LMNA LMOD1 LPCAT2 LRFN4 LRRC24 LRRC37A LRRC37A2 LRRC43 LRRC4B LSM1 LSM7 LTBP3 LY6H LYNX1 LYRM9 LZTR1 MADD MAIP1 MALSU1 MAP1S MAP3K11 MAP4K4 MAPRE2 MAST3 MAU2 MBLAC2 MCCC1 MCHR1 MDK MED10 MED12L MED13 MED17 MEF2C MEF2D MEIOC MFAP3 MGAT3 MIB2 MICU3 MIEF2 MIPOL1 MKS1 MLH1 MLXIP MOBP MOV10L1 MPHOSPH9 MRM1 MROH1 MRPL11 MRPL18 MRPL24 MRPL28 MRPL46 MRPS30 MS4A4A MS4A4E MS4A7 MTCH2 MTCL3 MTMR4 MUS81 MVP MYBBP1A MYO15A MYO19 MYO1C MYRF MYRIP MYT1L NAGA NARS2 NAV1 NBEAL1 NCK2 NCKAP1L NDFIP2 NDUFA11 NDUFA13 NDUFA2 NDUFA6 NDUFA9 NDUFAF7 NDUFS2 NDUFS3 NEGR1 NELFA NFATC2IP NGEF NHERF2 NLRX1 NME4 NME8 NMI NOSIP NPAS2 NPEPPS NPRL3 NRXN2 NUP160 NUP42 NUP62 OGFOD2 OPTN OSBPL2 OSBPL3 P2RY12 PAK1 PARP14 PBX1 PBX4 PC PCBD2 PCCB PCDH7 PCDHA10 PCDHA5 PCDHB7 PCDHGC3 PCIF1 PCNX3 PDE6D PDE8A PDIA2 PDIA3 PDLIM2 PEAK1 PELI2 PEX13 PEX16 PEX19 PGAP3 PGS1 PHACTR2 PHACTR4 PHF21A PHLDB3 PHLPP2 PICALM PID1 PIDD1 PIGS PIK3R2 PILRA PISD PITPNM2 PLA2G4C PLAAT3 PLB1 PLCB2 PLCH2 PLEKHA1 PLEKHH2 PLEKHH3 PLEKHO1 PLPP5 PLVAP PODXL POFUT4 POLR2G POMT2 PPARGC1A PPCS PPIF PPIP5K1 PPIP5K2 PPM1M PPP1R13B PPP1R15A PPP6R2 PPRC1 PPTC7 PRKCZ PRKD3 PRLR PRMT1 PRSS3 PRSS53 PSD PSEN1 PSMC3 PSMD6 PTBP2 PTK2B PTPN21 PTPRF PTPRT PTPRU QPCT QPRT RAB11FIP3 RAB21 RAB29 RAB40C RAB8B RABEP1 RABEP2 RABIF RAMAC RARA RASA1 RASGEF1C RBCK1 RBM26 RBMS3 RBX1 RCC1 RERE RETREG3 RFT1 RFTN2 RGS19 RGS6 RHOH RIF1 RITA1 RNASEH2C RNF182 RNF215 RNF25 RNF38 RNF40 RNFT1 RO60 RORA RPL8 RPS17 RPS6KL1 RPSA RRP7A RTKN2 RTN2 SAC3D1 SAP30L SAR1B SAXO4 SCAF1 SCFD1 SCIMP SCRIB SENP7 SERPINF1 SERPINF2 SESN2 SETD6 SETDB2 SEZ6L2 SF3B1 SFI1 SGF29 SH2B1 SH2B3 SH2D7 SH3GL3 SH3RF1 SHC2 SHISA4 SIGLEC11 SIM2 SLC24A4 SLC25A17 SLC25A21 SLC25A38 SLC25A45 SLC35H1 SLC41A1 SLC45A1 SLC49A4 SLC4A10 SLC6A16 SLCO4C1 SMARCC1 SMDT1 SMIM45 SNAP91 SNRPD2 SNTG2 SNX19 SNX9 SOCS4 SORL1 SOWAHA SPARCL1 SPATA2L SPATA33 SPATS2L SPCS1 SPG11 SPG21 SPIRE2 SPOCK2 SPPL2A SPTSSB SRF SRGAP2 SRPK2 SSBP4 ST3GAL3 STAC2 STAG3 STAMBP STARD3 STAT2 STEAP1B STK39 STMN3 STRC STX1B STX3 STX4 STXBP5L SUCNR1 SULT1A1 SULT1A2 SYT17 TAF10 TAF6 TAF6L TALDO1 TANGO2 TAOK2 TBC1D10B TBC1D5 TBC1D9B TBK1 TBKBP1 TBX6 TCAP TCEA2 TCOF1 TCP1 TGFBR3 THOC7 TIMM29 TM7SF2 TMA16 TMEM127 TMEM131 TMEM219 TMEM97 TMX1 TNFRSF13C TNIP1 TNPO3 TOMM40 TOX3 TP53 TPCN1 TPP1 TRAPPC1 TRAPPC14 TRIM14 TRMT112 TRPT1 TSPAN14 TSR3 TTC23L TUBG2 TUBGCP4 TUBGCP6 TUFM TULP2 TXNDC15 TXNL1 TYW5 U2SURP UBAP1 UBAP1L UBE2Q1 UBE2R2 UBP1 UBTF UHRF1 UNC13A UNC5D USP21 USP54 USP6NL VAMP4 VANGL2 VAT1 VKORC1 VMA12 VMAC VMP1 VPS37B VPS45 VPS51 VTI1B WBP1L WBP2NL WDR12 WDR55 WDR73 WDR76 WDR81 WHAMM XPNPEP3 XPOT YIF1A YJEFN3 YLPM1 YPEL3 YPEL4 ZBED4 ZBTB2 ZBTB3 ZBTB39 ZBTB4 ZBTB5 ZCCHC8 ZDHHC5 ZFP2 ZFP36L2 ZFP41 ZFPL1 ZKSCAN1 ZMAT2 ZMYND8 ZNF138 ZNF232 ZNF251 ZNF273 ZNF281 ZNF34 ZNF414 ZNF425 ZNF629 ZNF646 ZNF652 ZNF664 ZNF668 ZNF7 ZNF737 ZNF823 ZNHIT2 ZNHIT3 ZSCAN29 ZSWIM6 ZYX
Column: media-2.xlsx-Table12_Fine-mapping-Unnamed_2

Genes (811): ABAT ABCA7 ABCB9 ABCG8 ABHD12B ACAN ACO2 ACOT8 ACP2 ACTR1B ACTR5 ACYP1 ADAM17 ADARB1 AFMID AGAP5 AGFG2 AHSA1 AK4 ALG12 ALK ALKBH7 ALPK3 ANKRD16 ANKRD23 ANKRD36 ANKRD42 ANKRD44 ANKRD52 ANKS1B ANTXR1 AP1M1 AP3B2 AP4M1 APH1B APOBR APOC2 APOL2 APP ARAP3 AREL1 ARHGAP1 ARHGDIG ARHGEF11 ARL13B ARL3 ARL6IP1 ARMH1 ARRDC2 ARV1 ASGR1 ASPHD1 ASXL3 ATG13 ATG16L1 ATG2A ATL3 ATP10D ATP6V0A1 ATP7B ATXN7L3 AXIN1 B3GNT7 B4GALNT3 B9D1 BAG4 BAHD1 BANP BBS7 BBX BCL11B BCL2L11 BCL7C BCL9L BDNF BIN1 BIN3 BIRC7 BLNK BRAF BRCA1 BTBD1 C15orf40 C1QTNF4 C6orf89 CA11 CA8 CACNA1B CACNA1I CACNB2 CAMK2G CAMLG CAPS CARF CASP2 CASS4 CATSPER2 CCAR2 CCDC3 CCDC32 CCDC6 CCDC62 CCDC7 CCDC92 CD14 CD2AP CD33 CD38 CD40 CD47 CDC123 CDC27 CDK2AP1 CEBPZ CEBPZOS CELF1 CHD3 CHRNB1 CHRNE CHST12 CHST3 CLASP2 CLCN3 CLIP4 CLN3 CLP1 CLPTM1 CLRN1 CLSTN2 CLU CNIH2 CNOT1 CNOT7 CNPY3 CNPY4 CNTN1 CNTN4 CNTNAP1 COA8 COPA COPE COPS7A CORO1A COTL1 CPLX1 CR1 CRCP CRELD2 CRTC1 CSMD1 CSRNP3 CTDNEP1 CTNNA1 CTNND1 CTSH CUEDC1 CUL1 CUL3 CUL9 CYP27C1 CYP7B1 CYTH1 DCC DCHS1 DDHD2 DDX55 DECR2 DEGS1 DEMA1 DGKI DGKQ DGKZ DHRS11 DHX8 DLGAP2 DLGAP5 DLST DNAH10 DNAJA4 DNAJB1 DNAJB12 DNAJC21 DNAJC7 DNPH1 DOC2A DOCK2 DPYD DPYSL2 DRC4 DRG1 DUSP3 DUSP8 DYNLL2 DYRK1A DYRK3 EFL1 EGFR EIF2AK4 EIF2B2 EIF3C EIF3D EIF4E1B ELL ELOVL7 EMID1 EML3 EP400 EPDR1 EPHA1 EPN2 ERBB2 ERBB4 ERGIC1 ERV3-1 ETAA1 ETV6 EXOC4 EXOC7 EXOSC3 EZH1 EZH2 FAHD2A FAM111A FAM114A2 FAM117B FAM174C FAM193B FAM227B FAM53C FANCA FBRS FCF1 FCGR2C FDX1 FERMT2 FES FGF20 FGFRL1 FILIP1L FOSL1 FOXP1 FSIP1 FTCDNL1 FTL FURIN FUT9 FYN G2E3 GAB2 GAK GALNT10 GALNT3 GANC GATAD2A GDPD3 GDPGP1 GFAP GGNBP2 GIGYF2 GIN1 GIPC3 GK5 GLCCI1 GLMN GMEB1 GNE GNG2 GNL3 GOLGA6L9 GPATCH11 GPM6A GPNMB GPR141 GPR146 GPR65 GPRC5B GRAPL GRB2 GRN GSDMB GSDMD GSTK1 GSTO1 HAP1 HDAC3 HIF3A HIP1R HOMER2 HPD HS3ST5 HSD17B1 HSF1 HSPD1 HTR7 HYCC1 IAH1 ICA1L IDUA IFT43 IFT52 IFT80 IGLON5 IK IKBKE IL34 ILK IMPG2 INAVA INO80 INO80E INPP5D INTS2 INTS4 INTS7 IPO11 IQCK IRF3 IST1 ISYNA1 ITGA8 ITGAD ITGAM ITGAX ITGB1BP1 ITPKB ITPRIPL1 JAK3 JAZF1 JMJD6 JMJD7 KANSL1 KAT5 KAT8 KCNB1 KCNG2 KCNIP3 KCNK2 KCNK4 KCNQ5 KCNS1 KCTD13 KCTD2 KDM1A KDM4B KIAA0319L KIAA2013 KIF21B KIF3A KIF5A KIFC2 KIRREL3 KLHDC9 KLHL12 KLHL7 KMT2E KMT5A KNOP1 KPNB1 LAMTOR4 LAT LCMT2 LCORL LETM2 LILRB2 LLGL1 LMAN1 LMAN2L LMF2 LMNA LMOD1 LPCAT2 LRFN4 LRRC24 LRRC37A LRRC37A2 LRRC43 LRRC4B LSM1 LSM7 LTBP3 LY6H LYNX1 LYRM9 LZTR1 MADD MAIP1 MALSU1 MAP1S MAP3K11 MAP4K4 MAPRE2 MAST3 MAU2 MBLAC2 MCCC1 MCHR1 MDK MED10 MED12L MED13 MED17 MEF2C MEF2D MEIOC MFAP3 MGAT3 MIB2 MICU3 MIEF2 MIPOL1 MKS1 MLH1 MLXIP MOBP MOV10L1 MPHOSPH9 MRM1 MROH1 MRPL11 MRPL18 MRPL24 MRPL28 MRPL46 MRPS30 MS4A4A MS4A4E MS4A7 MTCH2 MTCL3 MTMR4 MUS81 MVP MYBBP1A MYO15A MYO19 MYO1C MYRF MYRIP MYT1L NAGA NARS2 NAV1 NBEAL1 NCK2 NCKAP1L NDFIP2 NDUFA11 NDUFA13 NDUFA2 NDUFA6 NDUFA9 NDUFAF7 NDUFS2 NDUFS3 NEGR1 NELFA NFATC2IP NGEF NHERF2 NLRX1 NME4 NME8 NMI NOSIP NPAS2 NPEPPS NPRL3 NRXN2 NUP160 NUP42 NUP62 OGFOD2 OPTN OSBPL2 OSBPL3 P2RY12 PAK1 PARP14 PBX1 PBX4 PC PCBD2 PCCB PCDH7 PCDHA10 PCDHA5 PCDHB7 PCDHGC3 PCIF1 PCNX3 PDE6D PDE8A PDIA2 PDIA3 PDLIM2 PEAK1 PELI2 PEX13 PEX16 PEX19 PGAP3 PGS1 PHACTR2 PHACTR4 PHF21A PHLDB3 PHLPP2 PICALM PID1 PIDD1 PIGS PIK3R2 PILRA PISD PITPNM2 PLA2G4C PLAAT3 PLB1 PLCB2 PLCH2 PLEKHA1 PLEKHH2 PLEKHH3 PLEKHO1 PLPP5 PLVAP PODXL POFUT4 POLR2G POMT2 PPARGC1A PPCS PPIF PPIP5K1 PPIP5K2 PPM1M PPP1R13B PPP1R15A PPP6R2 PPRC1 PPTC7 PRKCZ PRKD3 PRLR PRMT1 PRSS3 PRSS53 PSD PSEN1 PSMC3 PSMD6 PTBP2 PTK2B PTPN21 PTPRF PTPRT PTPRU QPCT QPRT RAB11FIP3 RAB21 RAB29 RAB40C RAB8B RABEP1 RABEP2 RABIF RAMAC RARA RASA1 RASGEF1C RBCK1 RBM26 RBMS3 RBX1 RCC1 RERE RETREG3 RFLNA RFT1 RFTN2 RGS19 RGS6 RHOH RIF1 RITA1 RNASEH2C RNF182 RNF215 RNF25 RNF38 RNF40 RNFT1 RO60 RORA RPL8 RPS17 RPS6KL1 RPSA RRP7A RTKN2 RTN2 SAC3D1 SAP30L SAR1B SAXO4 SCAF1 SCFD1 SCIMP SCRIB SENP7 SERPINF1 SERPINF2 SESN2 SETD6 SETDB2 SEZ6L2 SF3B1 SFI1 SGF29 SH2B1 SH2B3 SH2D7 SH3GL3 SH3RF1 SHC2 SHISA4 SIGLEC11 SIM2 SLC24A4 SLC25A17 SLC25A21 SLC25A38 SLC25A45 SLC35H1 SLC41A1 SLC45A1 SLC49A4 SLC4A10 SLC6A16 SLCO4C1 SMARCC1 SMDT1 SMIM45 SNAP91 SNRPD2 SNTG2 SNX19 SNX9 SOCS4 SORL1 SOWAHA SPARCL1 SPATA2L SPATA33 SPATS2L SPCS1 SPG11 SPG21 SPIRE2 SPOCK2 SPPL2A SPTSSB SRF SRGAP2 SRPK2 SSBP4 ST3GAL3 STAC2 STAG3 STAMBP STARD3 STAT2 STEAP1B STK39 STMN3 STRC STX1B STX3 STX4 STXBP5L SUCNR1 SULT1A1 SULT1A2 SYT17 TAF10 TAF6 TAF6L TALDO1 TANGO2 TAOK2 TBC1D10B TBC1D5 TBC1D9B TBK1 TBKBP1 TBX6 TCAP TCEA2 TCOF1 TCP1 TGFBR3 THOC7 TIMM29 TM7SF2 TMA16 TMEM127 TMEM131 TMEM219 TMEM97 TMX1 TNFRSF13C TNIP1 TNPO3 TOMM40 TOX3 TP53 TPCN1 TPP1 TRAPPC1 TRAPPC14 TRIM14 TRMT112 TRPT1 TSPAN14 TSR3 TTC23L TUBG2 TUBGCP4 TUBGCP6 TUFM TULP2 TXNDC15 TXNL1 TYW5 U2SURP UBAP1 UBAP1L UBE2Q1 UBE2R2 UBP1 UBTF UHRF1 UNC13A UNC5D USP21 USP54 USP6NL VAMP4 VANGL2 VAT1 VKORC1 VMA12 VMAC VMP1 VPS37B VPS45 VPS51 VTI1B WBP1L WBP2NL WDR12 WDR55 WDR73 WDR76 WDR81 WHAMM XPNPEP3 XPOT YIF1A YJEFN3 YLPM1 YPEL3 YPEL4 ZBED4 ZBTB2 ZBTB3 ZBTB39 ZBTB4 ZBTB5 ZCCHC8 ZDHHC5 ZFP2 ZFP36L2 ZFP41 ZFPL1 ZKSCAN1 ZMAT2 ZMYND8 ZNF117 ZNF138 ZNF232 ZNF251 ZNF273 ZNF281 ZNF34 ZNF414 ZNF425 ZNF629 ZNF646 ZNF652 ZNF664 ZNF668 ZNF7 ZNF737 ZNF823 ZNHIT2 ZNHIT3 ZSCAN29 ZSWIM6 ZYX
Column: media-2.xlsx-Table12_Fine-mapping-Unnamed_3

Genes (64): ABI3 ADAM17 ANK3 ASXL3 BIN1 BIN3 BLNK C5orf24 CASS4 CD19 CD2AP CHRNB1 CLCN3 COX7C CTSH DNAH17 DOC2A DYRK1A ECHDC3 ELOVL7 EPDR1 EPHA1 FERMT2 FGF20 GALC GBF1 GPNMB GRN HIP1R JAZF1 KAT8 KCNIP3 LILRB2 MED12L MS4A6A MYO15A NCK2 NUCKS1 PAM PICALM PLEKHA1 PRDM7 PRKD3 RASGEF1C RETREG3 RHOH RPS6KL1 SCIMP SETD1A SHARPIN SIGLEC11 SLC4A4 SNX1 SORL1 SPDYE3 SPPL2B TPCN1 TREM2 TSPAN14 TSPOAP1 UMAD1 VAMP4 WDR12 WDR81
Column: media-2.xlsx-Table16_COLOC_compare-Unnamed_2

Genes (108): ADAM17 APH1B APOBR ARL3 BCL7C BIN1 BIN3 BLNK BRCA1 CAMLG CARF CASP2 CASS4 CCAR2 CCDC6 CD2AP CDIPT CHRNB1 CIAO1 CLN3 CTF1 CTSH CYP27C1 DOC2A DRC4 DYRK1A ELK4 ELOVL7 EPDR1 ERCC8 FAM111A FERMT2 FGF20 FLVCR2 FMNL1 FOXO3B FUS GDPD3 GLCCI1 GPNMB GPR141 GPR65 GSTK1 IGSF10 INO80E ITGAX ITGB1BP1 JAZF1 KRABD5 LILRB2 LLGL1 LSM7 MAPK3 MAPRE2 MED12L MICU3 MKS1 MRPS23 MS4A4E NCK2 NME8 NPIPB12 NUP42 P2RY12 PARP10 PGS1 PICALM PILRA PLEKHA1 PLEKHH3 PPIF PPIP5K2 QPCT QPRT RAB29 RABEP1 RASA1 RASGEF1C RHOH RPS9 SCIMP SERPINF1 SERPINF2 SH3RF1 SIGLEC11 SLC24A4 SORL1 STAT3 SUCNR1 SULT1A1 TAOK2 TBX6 TMEM120B TMEM219 TPCN1 TREM1 TRRAP TSEN34 USP6NL VAMP4 VAT1 WDR12 WDR81 ZCCHC8 ZNF385C ZNF646 ZNF652 ZYX
Column: media-2.xlsx-Table16_COLOC_compare-Unnamed_3

Paper: PMC11908325 (part 2 of 2)
